Paper: PMC4174680
Gene lists read by software from the paper's tables and supplementary files (Rummagene). Names were converted to human gene symbols, whatever the organism studied; row order is not kept.

Column: v1.xml-Table_1-Official_gene_symbol
Genes (40): BAZ2B CEBPA CREG1 FOXP3 HES1 HIVEP1 IFT57 JARID2 JMJD1C KCNH6 KDM6B KLF7 LCOR MDFIC MDM4 MXD1 MYNN NFKBIZ NRIP1 PDCD4 PEG3 POU3F1 PROX2 RBAK REL RUNX1T1 SKIL SNAPC1 SSBP2 SUFU TCF4 TMF1 TRPS1 ZBTB1 ZBTB18 ZHX1 ZNF217 ZNF461 ZNF568 ZNF667
